Paper: PMC11310823
Source: Rummagene, which extracts columns of genes from supplementary tables. Genes are given as human symbols even where the study used another organism, and not in the table's order.

Column: jamanetwopen-e2425593.nxml-Table_2-Gene
Genes (7): CYP2C19, CYP2C9, CYP3A5, EPHX1, UGT1A4, UGT1A6, UGT2B7
